Paper: PMC6372619 (part 2 of 5)
Source: Rummagene, which extracts columns of genes from supplementary tables. Genes are given as human symbols even where the study used another organism, and not in the table's order.

Column: 41598_2019_38528_MOESM2_ESM.xlsx-Gene_List_forGO-P36V
Caption: Supplementary Dataset For Figure 2
Genes (114): ABHD10 ABHD11 AGK ALAS1 ALDH1B1 AMOT AOPEP APOBEC3B ARHGEF9 ATF3 BDH1 BMERB1 C11orf71 CCDC170 CCDC51 CCNE2 CCNG2 CDC14B CDK9 CLK4 COQ9 COX15 CPT2 CTC1 DBT DDX28 DHRS2 DLD DRICH1 DUS2 ECHDC3 EGR1 EPN3 ERC1 FAR2 FARS2 FASTKD3 FECH FRMD8 GATB GHR GLUD2 H2AC11 H2BC21 H3C8 H4C5 H4C8 HARS2 HSPA6 ID1 IFIT1 IFT20 IFT88 IVD JUN LACTB2 LARS2 LETM1 LRPPRC MAFB MAGED1 MAST4 MINDY3 MLLT11 MLYCD MMUT MORC4 MRM3 MRPL16 MRPL44 MRPS18B MRPS2 MRPS27 MTERF1 MTMR11 NFS1 NUAK1 NUDT6 ORC1 OXSM PCYOX1L PGM3 PLA2G10 PPCDC PRORP PRR15L PSG9 PTCD3 PXMP4 RGS17 SAXO6 SCN1B SEC24A SH2B3 SIDT1 SLC39A7 SLCO3A1 SUOX SUPV3L1 SYNM TARS2 TENT5A THNSL1 TNS3 TPPP3 TRAF5 TRIB1 TRMT2A TSFM VIPAS39 XIAP ZKSCAN4 ZNF124 ZNF592

Column: 41598_2019_38528_MOESM2_ESM.xlsx-Gene_List_forGO-P37V
Caption: Supplementary Dataset For Figure 2
Genes (116): ACTG2 ADM AKR1C2 ANXA3 APOBEC3B ARHGAP29 ATF3 ATXN1 B4GAT1 BCL6 BRINP3 CA2 CAMTA1 CCN1 CLDN1 CLDN9 CLMN CNN2 CRISPLD2 CSRP1 DAPK3 DBP DDIT3 DDIT4 DKK1 DTNA DUSP8 ELL2 ENTREP1 EXT1 FBXO46 FERMT2 FHL2 FLNA FOXO1 FSTL3 GBP2 GDF15 GJA1 GPRC5A GRAMD2B H2AJ H3C2 H3C4 HES1 HJURP HOXA5 HSPB8 ID2 ID3 JUN KIAA0513 KIF5C KLF6 LPIN1 MAFF MAP3K14 MGLL MUS81 MYB MYBL1 MYH9 MYO1B MYO1E NR2F2 NUAK1 NUAK2 OPTN PALLD PAWR PCDHGA10 PPP1R3D PRR15L PSTPIP2 PTPN21 RAB26 RAB32 RBM4B RET RGS16 RHOB SAMD4A SCHIP1 SESN1 SGK1 SLC31A2 SNAI2 SOCS2 SPAG1 SRF ST3GAL1 STK38L STX12 SYNGR3 SYTL2 TAGLN TAP1 TGFB2 TGFBI TLR2 TMOD3 TNFRSF12A TPBG TPM4 TRAF5 TSC22D3 TUBB TUBB4B TUFT1 USP2 VCL WWC3 WWTR1 XBP1 ZNF44 ZYX

Column: 41598_2019_38528_MOESM2_ESM.xlsx-Gene_List_forGO-P38V
Caption: Supplementary Dataset For Figure 2
Genes (114): ABCG1 ADORA2B ARHGEF3 ARMCX1 ARMCX2 B4GAT1 BDH2 BTN2A2 CALCOCO2 CAMK2N1 CDK5 CEMIP2 CGA CORO1A CYP1A1 DBN1 DCAF17 DDIT4 DNAJC12 DNAJC22 DTX4 ECI2 EFNA3 EGR3 ELOVL4 ENO2 ENTREP1 EPB41L4B FA2H FAM50B FAR2 FHOD1 FSD1 FZD4 GDPD3 GPR137B GTF2IRD1 H2AC11 H2AC8 H2BC21 H3C4 HOXC6 HS1BP3 HSD17B11 HSPA2 IQSEC1 JAG2 KCNS3 KIF3C KIF5C KREMEN2 LDAF1 LGALSL LHX2 LPCAT4 LRRC20 MAP3K12 MARK4 MLLT11 MMD MTMR11 NDRG4 NEK3 NES PBLD PDE9A PDGFRL PGM1 PHF21A PJA1 PKIG PLEK2 PLEKHO1 PLIN2 PRSS8 RAB26 RAB29 RAI14 RANGRF RGS19 RIPOR1 RLN2 RRAGD SALL2 SATB2 SFXN3 SH2B2 SH2B3 SLC46A3 SLCO3A1 SMCO4 SOBP SOX9 ST3GAL5 STXBP1 SUSD4 SYNGR3 SYT17 TDRD7 TMT1A TP53 TPST1 TPTE TRAF5 TRIP10 TRIP6 TTC33 UAP1L1 UBE2L6 ZDHHC13 ZNF165 ZNF232 ZNF467 ZNF518A

Column: 41598_2019_38528_MOESM2_ESM.xlsx-Gene_List_forGO-P39V
Caption: Supplementary Dataset For Figure 2
Genes (113): ABCB7 ADORA2B AKR1C2 AKR7A2 ANAPC2 ANXA11 APOC1 BATF BBLN BCKDK BDH2 BRINP3 BRIP1 C1orf50 CASD1 CAV1 CCDC186 CCS CHN1 CLDN4 CLEC11A CRIPT CSRP2 CYP2A7 CYP4A11 DCAF16 DECR2 DENND1A DGKZ DMAC2L DNAJB1 DNAJC8 ENPP1 ETHE1 EXOC5 FOCAD FOSL1 FTH1 GDF1 GDF11 GK GMPPB GNA12 GNG5 GOLM1 GOLPH3 GOLT1B GRB14 GSTT1 H2AC11 H2AJ HIRA HMOX1 HPSE ID1 IER3 IGFLR1 IRF1 ISYNA1 KCNN4 KCTD5 KIF11 KLHDC4 KRT86 MACROD1 MAGEH1 METTL22 MRPS31 MYL6B MYO5A NBEA NENF NME3 NUDT1 OCEL1 PARP16 PCYT1A PI4KA PIP5K1A PKIA PMCH PNKP PRAF2 PRKAG2 PRPF3 REPS2 RGS2 RNFT1 RPP25 SCN1B SCRIB SETD6 SFT2D2 SLC26A2 SLC38A2 SLC67A1 SP2 SPA17 TESK1 TIMM13 TMEM160 TNS3 TTC13 TUBB2A TUBD1 TXNRD3 USP25 VPS16 YAP1 ZNF124 ZNF217 ZNF764 ZNF816

Column: 41598_2019_38528_MOESM2_ESM.xlsx-Gene_List_forGO-P40V
Caption: Supplementary Dataset For Figure 2
Genes (114): ACTA2 ADORA2B AEN ALDH1A3 ANKRA2 ARC ASTN2 ATF3 ATXN1 BAG1 BIK BLNK BTG2 BTG3 C11orf68 C1orf56 C21orf91 CA2 CABYR CCDC90B CCNG1 CDKN1A CES2 CLDN9 CROT CSNK1G1 CSTF3 CYFIP2 DDB2 DIP2C DKK1 DRAM1 EPHA2 EPHA4 EPS8L2 F8 FAS FDXR FOS FOSL1 GADD45A GDF15 GLS2 GPR87 GRIN2C H2AC11 H2AC8 H2BC21 H3C4 HDAC4 HMOX1 HSPA4L ID3 IER5 IL17RB INHBE INPP1 IP6K2 KLF4 LIF LIMK2 LRP8 LY6D MAFB MDM2 MICALL1 MLLT11 MOSPD1 MSX1 MYC NINJ1 NOTCH1 OGFRL1 ORAI3 PDGFA PHLDA3 PIDD1 PLAU PLEKHF1 PMAIP1 POLH PPM1D PPP4R3A PRKAB1 PSTPIP2 PTP4A1 RALGDS RASGRP1 RGS20 RNF19B SERPINB5 SERPINF1 SESN1 SFN SLC52A1 SLC7A11 STOM SUSD6 TAP1 TIGAR TNFRSF10B TNFRSF10C TP53I3 TRAF4 TRIAP1 TRIM32 WDR7 XPC ZCCHC10 ZFTA ZMAT3 ZNF337 ZNF654 ZNF79

Column: 41598_2019_38528_MOESM2_ESM.xlsx-Gene_List_forGO-P41V
Caption: Supplementary Dataset For Figure 2
Genes (115): ACSBG1 ADD3 AHNAK2 AHR AKAP12 AKR1C3 ALAS1 AMOT ANXA1 ARMCX2 ATP7A BBOF1 BMP5 CALHM2 CAV1 CBFA2T3 CBR3 CCDC28A CD58 CDC50B CDH18 CEBPD CITED2 CLGN CLMN CORO1A CPM CRTC3 CXADR CYB5R1 CYP46A1 DHRS2 DNAJB1 DNAJC12 DUSP3 EAF2 EFNB2 EGR3 FLRT3 GEM GFPT2 GHR GJA1 GLRX GPR37 GTF2B HEY1 HOXA5 HSD17B11 IFNGR2 IFT25 IL15RA ISG20 JAKMIP2 KCNMB4 KIFAP3 LIMA1 LMCD1 LRP8 LRRC49 MAPRE2 MSX2 NBEA NEDD9 NEK1 NES NME5 NME7 NPL NUAK1 PADI3 PDGFA PGCKA1 PHF2 PKIA PLA2G10 PLEKHO1 PMEL PMP22 PPP1R26 PRNP PRPH PTPRE RGL1 RGS2 RIPPLY3 RPS6KC1 RUNDC3B SELENOP SEMA3B SERPINB5 SERPINI1 SGK1 SH3GL3 SIRT4 SLC19A2 SMAD1 SMCO4 SNAI2 SREK1 STON1 TACC1 TACC2 TAOK3 TBPL1 TESK2 TLCD3A TMSB15A TP53I3 TRIB3 TSKU UGCG ZHX2 ZIC1 ZNF10

Column: 41598_2019_38528_MOESM2_ESM.xlsx-Gene_List_forGO-P42V
Caption: Supplementary Dataset For Figure 2
Genes (117): ABCB7 ACTA2 ATF3 ATG2B BCLAF1 BRWD1 BUB1B CABYR CASD1 CCNG2 CDC27 CDC7 CEP135 CEP57 CEP76 CLDN9 CLDND1 CLPX CMAS CREBZF CUZD1 DCUN1D2 DDIT4 DLGAP5 DMXL1 DTWD1 DYSF EAF2 ERBIN ERCC8 FAM13B FANCL FBXL5 FERRY3 FIRRM FNBP1L FZD6 GLS GTF2H1 HCFC2 HES1 HMOX1 HSPA4L HSPA6 ID1 IFT88 INHBE INTS8 IQCB1 KIF2A KRIT1 LY6G5C MAFB MAFF MAT2A MED17 METTL4 MFN1 MPHOSPH8 MRPS31 MSH2 NEIL3 NGLY1 NR2C1 NUAK2 ORC2 PDS5B PEX3 PHF21A PIGB PIK3C2A PLEKHA5 POGLUT1 POLE2 PPIP5K2 PPWD1 PRR3 QRSL1 RALGAPB RANBP2 RBM48 RIBC2 RIOK3 RTCA SERPINA3 SLC16A6 SLC26A2 SLC38A6 SMPDL3A SOS1 SPAG1 SRBD1 ST3GAL5 TAF5 TASOR TBC1D15 TDRD7 THRAP3 TMEM168 TOGARAM1 TRMT2B TRMT61B TUT7 TXNIP UNC50 USP25 UTP18 VPS54 VRK1 WDR7 ZBTB10 ZCCHC8 ZFC3H1 ZFYVE16 ZIC1 ZNF140 ZNF165

Column: 41598_2019_38528_MOESM2_ESM.xlsx-Gene_List_forGO-P43V
Caption: Supplementary Dataset For Figure 2
Genes (116): ACVR1 ANAPC10 APPL2 AUH BAG2 BET1 BMAL2 BPNT2 BRIP1 C1orf56 C6orf120 CA2 CASP8AP2 CBX4 CCNG2 CD46 CD58 CDK1 CDK7 CENPT CEP72 CHMP1B CHRNA5 COL9A2 COMMD10 CRYZ CUL1 CYB5R4 CZIB DCTN6 E2F5 EIF5A ELP4 FAM13B FBXO28 FNTA FRG1 FZD3 GAREM1 GDE1 GLRX3 GPHN HEMK2 HIGD1A HMOX1 HNRNPCL1 HNRNPF HOXA5 HP HSPA1A HSPA1B IER3 ITFG1 KLF4 LIN37 LMBRD1 MAP3K7 MAPK1 MAT2A MED21 MED6 MFF MGP NAT1 NBEA NDRG1 NFAT5 NFYB NKAPD1 NMD3 NUDT6 PAFAH1B2 PDCD6 PDSS1 PEX2 PICALM PIGF PLGRKT PRDX3 PRKRA PSMD10 RAB5C RAB9A RGS17 RIDA RNF146 RNFT1 SATB2 SDHD SELENOT SERPINI1 SGPP1 SH3BGRL SLBP SLC25A40 SLC27A6 SMAD4 SMG1 SMPDL3A SSBP3 STK16 SYPL1 TAF12 TBC1D2B TMOD3 TMPO TOMM22 TSPAN1 VAMP3 VAMP4 VPS26C YAF2 YIPF5 ZC3H12A ZFYVE21 ZNF654

Column: 41598_2019_38528_MOESM2_ESM.xlsx-Gene_List_forGO-P44V
Caption: Supplementary Dataset For Figure 2
Genes (111): ANKRD10 ARMCX5 ATAD3A ATF7IP ATXN1 BAG1 BAG4 BCLAF1 BRAF BRD9 C1orf56 C21orf91 CALML4 CDC37L1 CDK9 CEP43 CLK1 CLK2 CLK3 CLK4 CLPX CPSF6 CTPS1 DDIT4 DNAJB6 DSCC1 EDRF1 EEF1AKMT3 EGLN1 EIF1AX EIF2S2 EPS15L1 EXOC3 FBXL4 FBXO38 FEM1B FOXK2 GALE GDF15 GPATCH2 GPD1L H2AC8 H2AZ2 HMBOX1 HSPA14 INPP4B IP6K2 IRS1 ITCH KIF4A KRABD4 LIN7B LUC7L MAN1A2 MAPK9 MCMBP MID2 MKLN1 MOCOS NDC1 NDE1 NOL8 OFD1 OIP5 OVOL2 PAFAH1B1 POGLUT1 POLR3E PPP1R10 PRKAA1 PRKX PRPF3 PRPF38B PSIP1 PTBP2 PUS7L RBM15 RBM4B RBM8A RCOR3 RIT1 RLIG1 RPL28 RPL31 RSL1D1 SENP5 SETD6 SMC6 SPC25 SRSF5 STAMBP TASOR TASP1 THAP10 TMEM50A TRAPPC12 TRIM13 TRIP11 UBE2G2 UBE2L3 UBIAD1 UBR2 UBXN2B UCHL5 UTP14A VRK2 WWTR1 XPO4 YAP1 ZNF165 ZNF862

Column: 41598_2019_38528_MOESM2_ESM.xlsx-Gene_List_forGO-P45V
Caption: Supplementary Dataset For Figure 2
Genes (118): ABHD18 ADAT1 AKIP1 ANP32A AP1S1 AP2B1 APP ATM ATP6V1A BMAL2 CASP2 CCDC170 CDC6 CENPI CFLAR CLN8 CPM CRK DCAF10 DCAF16 DENND4C DFFA DHTKD1 DNAJC22 EDEM3 EIF5A ERCC4 EXOSC2 FBXL18 FKBP10 GINS4 GLB1L GLTP GNL3L GREB1 H1-0 H1-2 HIRA HNRNPH1 HNRNPL HNRNPUL2 HP1BP3 IL6ST KIF3B KLHL27 LARS1 LDAF1 MBTD1 MCM4 MDM2 MED18 METTL16 MEX3D MFSD11 MOCS3 MPHOSPH8 MSL2 NAA40 NME6 NPM3 ONECUT2 OPA3 OSMR PARD6B PDIA3 PDP1 PHACTR4 POLR1B POLR1G PRRG4 PSPH RAB5C RALGPS2 RBBP5 RBM48 REL RFWD3 RNF125 RNFT1 SCML2 SGK3 SHCBP1 SLC25A36 SLC35E1 SLC35E2B SLC39A1 SMG1 SPATS2 SSR3 ST3GAL4 STK16 STX16 SYTL2 TAF15 TEAD1 TEP1 TMOD3 TPM4 TRMT2B TSPAN31 UBE2G2 UBXN7 UNKL USO1 USP36 XPNPEP3 XRCC2 YLPM1 ZKSCAN1 ZMAT3 ZNF124 ZNF394 ZNF430 ZNF44 ZNF652 ZNF654 ZNF669 ZNF91

Column: 41598_2019_38528_MOESM2_ESM.xlsx-Gene_List_forGO-P46V
Caption: Supplementary Dataset For Figure 2
Genes (115): ABCC3 AKR1C1 AMN APOD AQP7 BBC3 BORCS8 BRCC3 BST2 BTK C5AR1 CAV3 CDH16 CDKN2B CGA CLSTN3 COL7A1 CORO7 CRIP1 CRX CXCR3 CYP2W1 DCAKD DLG4 DNAJC22 DTX2 ECE1 ENTPD5 EPN1 ERCC2 ESRRA ETV3 F8 FAM110D FAM120C FGL1 FKBP10 FOSL1 FOXO4 FSTL3 FXR2 GP9 GRAP H1-2 H3C2 H4C8 HDAC7 HIC1 HIKESHI HIP1R HMGA1 HOXB3 IFT88 KIFC3 KLHDC10 LHX5 LTB LTB4R LTB4R2 MATK MPPED1 MYH7 NFKBIL1 NKAIN1 NOTCH1 OSTF1 OXT PCDHB12 PDE1B PICK1 PLEKHA4 POLM PRLH PRODH PRX PSD PTPRCAP RARRES2 RBM48 RETN ROCK2 ROM1 RP2 S100A8 S1PR4 SEC14L2 SEMA7A SERPINA3 SETD1A SH2B2 SIPA1 SLC26A2 SLC35E1 SLC49A3 SLC75A1 SNAPC2 SPN SPSB1 ST3GAL4 TAF4B TAGLN TBC1D2 TBX4 TCAP TCF15 TCL1B TLE6 TNFRSF13B TRIM17 TUBA3C TWF2 TYR USP6 VGF ZNF286A

Column: 41598_2019_38528_MOESM2_ESM.xlsx-Gene_List_forGO-P47V
Caption: Supplementary Dataset For Figure 2
Genes (116): ABCC3 ABCC5 ADGRG6 ALAS1 AMOT ANKRD10 APOBEC3B ARID5B ASAP2 ASB7 ATAD2B ATF3 ATP6V0A2 ATXN2 BAZ1B BPTF C1D CENPC CRABP1 CREBZF CUL1 CUL2 CUTC CYP20A1 DAAM1 DBP DCAF10 DDIT3 DENND4C DIDO1 DIP2C DLG5 DLST DRAM1 EDRF1 EFNA1 EFNA4 ELF3 EPHA4 ERCC6L FAM234B FERRY3 FICD FOSL1 FOXK2 GAPVD1 GDF15 GJA1 GOLGA4 GUF1 H2AC17 HECTD4 HMOX1 HSD17B11 HSPA6 KDM5B KHDC4 KIF11 KIF1B LRRC1 LTN1 MAFF MAP3K4 MED13 MLLT11 MRTFB MYC NBEA NCOA6 NMU NPLOC4 NUAK1 PDIA3 PEX11B PGBD5 PIK3R3 PIK3R4 PIMREG PMAIP1 PNRC1 PRKCZ PRPF38B PRR15L RABGAP1 RAC3 RALGAPA1 RASA1 RASGRP1 RBM23 RBM5 RFC1 RHOT1 SAP130 SEC24A SH2B3 SMAD7 SOS1 TBC1D12 TBC1D2B TLK2 TMEM165 TNS3 TOPBP1 TXNIP UBR4 UBR5 USP36 VAV3 VCPKMT WDR44 WDR7 XPO1 ZFC3H1 ZMYND8 ZNF239 ZNF286A

Column: 41598_2019_38528_MOESM2_ESM.xlsx-Gene_List_forGO-P48V
Caption: Supplementary Dataset For Figure 2
Genes (116): ACVR2B ATAD5 BICD2 BLTP2 BMPR2 CBX5 CCDC15 CCNT1 CEP350 CERT1 CGA DCAF16 DHX9 DICER1 DLST DNAJC3 ELOA EPHA4 ESF1 FNDC3B FUZ GINS4 GOLGA2 H1-3 HIPK1 HPS5 IGF1R IL6ST ING3 KAT6B KMT2A KPNA3 KRAS LDAF1 LIAS LIMS1 M6PR MAP7D3 MAP9 MARCKS METTL16 MFHAS1 MIS18BP1 MTPAP NAA15 NEK1 NFAT5 NFIC NKTR NR1D2 NRIP1 OXR1 PCYOX1 PDP1 PHACTR2 PIK3R1 PKP4 PLEKHA1 PPP4R2 PRKAB2 PRRC1 PRRC2C PTPN1 PUM3 RALBP1 RAP2A RBBP5 REST RFX7 RSRC1 SCYL2 SECISBP2L SIKE1 SLC16A6 SLC16A7 SLC25A36 SLC35E2B SLC9A2 SMAD5 SMC3 SMG1 SNTB2 SPIN1 SRRM2 SYT1 TAF15 TANC2 TEAD1 TFAM TGFBRAP1 THOC2 TMEM209 TMEM260 TMOD3 TNPO1 TOB2 TOP1 TXNIP UGCG USO1 USP10 USP36 UTP20 VAPB VASP WNK1 WWC2 XPNPEP3 XRCC2 ZBTB38 ZBTB43 ZFR ZNF124 ZNF331 ZNF654 ZWILCH

Column: 41598_2019_38528_MOESM2_ESM.xlsx-Gene_List_forGO-P49V
Caption: Supplementary Dataset For Figure 2
Genes (115): ABCG2 ADGRG6 ADM ALDH1A3 ALS2CL AMIGO2 AMOTL2 AOPEP APOD ARHGEF10 ARL4C BAG2 BMPR1A BRINP2 CA2 CLMN CORO2A CRISPLD2 CSK CYP1A1 CYP1B1 DDIT4 DHRS3 DKK1 DLX2 DNMBP DUSP2 EDC3 EEF1AKMT3 EGR1 EGR3 ELF4 ENTREP1 EYA3 FAM117A FAM174B FAT1 FILIP1L FLRT3 FRMD8 FZD7 GAB2 GDF15 GHR GINS4 GK GPHN GPR37 GPRC5A GPRC5C HES1 HPCAL4 HSPA6 ID2 IER3 IFNA1 ITM2C JAK2 KLF10 KRCC1 LAMA3 LMCD1 LXN MARCKS MECOM MVD MXI1 MYLIP NAV2 NEDD9 NFE2L2 NR3C1 NUAK1 OLFML3 PBX1 PCDH9 PCDHB13 PDGFRL PIK3R1 PLEKHF1 POLR3G PRAMEF11 PRPS1 PSG4 RAI14 RCE1 RET RND1 RPP25 SAT1 SFXN3 SLC22A4 SLC27A2 SLC3A2 SLC6A14 SLC7A5 SPTSSA ST3GAL1 STC2 TAF4B TBC1D19 TFAP2A TIPARP TMEM51 TNS3 TPRA1 TSKU TXNRD1 TYW1 USP3 VIPR1 VLDLR ZFP36L2 ZNF165 ZNF652

Column: 41598_2019_38528_MOESM2_ESM.xlsx-Gene_List_forGO-P50V
Caption: Supplementary Dataset For Figure 2
Genes (112): ADAM29 AGPAT1 ALS2CL ANXA1 AOPEP ARHGAP10 ATP6V1F BAG4 BRPF1 C1QL1 C1orf105 CCR8 CD4 CNGB3 CYP17A1 CYP26A1 CYP2A7 DCBLD2 DSCAM EIF5A ELL2 FCER1G FERRY3 FNDC4 FRMD8 FSTL4 FXYD6 GGTLC1 GIPR GLTP GPR143 GPR37 GPRASP3 GRPR GUCA2A H4C8 HAUS5 HCRTR1 HNF1B HSF4 IHH IL37 INHBE ITIH2 KCTD20 KDSR KRT13 KRTAP5-9 LAMB3 LARS1 LIG4 LILRB3 LSR LY6G5C MAP3K8 METTL16 MKRN3 MKS1 MOSPD3 MST1 MYBPC3 NFIL3 NREP NXPH3 OAS2 ORAI3 PADI1 PADI2 PAK3 PHLDB1 PLCD1 PRAF2 PRB4 RAB30 REC8 RECQL4 RIBC2 RNF121 RNF31 RNF39 ROCK2 SAMHD1 SEMA6A SETD1B SLC12A5 SLC22A14 SLC9A2 SMCP SOHLH2 SOS1 SOX21 STX5 SULT1B1 TAC3 TDRD1 TGM5 THRB THTPA TNS3 TOLLIP TSPYL2 TUBA4A TWSG1 TXNIP USP6 VASH2 WNT10B YBX2 ZNF253 ZNF304 ZNF646 ZNF747

Column: 41598_2019_38528_MOESM2_ESM.xlsx-Gene_List_forGO-P51V
Caption: Supplementary Dataset For Figure 2
Genes (114): ADAM21 ADCY6 ADGRG1 AGPAT1 AHCTF1 AKR1B1 ARHGDIA ARHGDIG BCL2L11 CALR CARM1 CDC42BPB CENPB CHPF COPS7A CPM CST3 CYP2A7 DDX51 DZIP3 EIF5A EPHX1 GBF1 GDF1 GJA1 GNAI2 GPHN GRINA GSR H1-3 H2AC17 H2AJ H2AX HCFC1R1 HMGA1 HNRNPUL1 HOMER2 IGFBP6 INHBE KCNK15 KCTD13 KIR2DL3 KLHDC4 LDOC1 LHPP LMNB1 LTBP4 LY6E MAFB MAFF MARCKSL1 MATN2 MAZ METRN MID1IP1 MOSPD3 MRPL2 MTA2 NALF2 NDFIP1 NRSN2 NUCB1 OTUB1 PA2G4 PIK3R2 PKDREJ PKM PLEK2 PMCH POLD2 PPDPF PRICKLE3 PRKCSH PRR4 PTMS PTPN9 RAPGEF6 RBM42 RELA RNF40 SAMD4A SDC4 SF3A2 SF3B4 SH2D4A SMARCB1 SPINK5 STX10 SULT2B1 TBC1D2B TDRD1 TET3 TLN1 TMEM51 TMOD3 TNNC1 TP53 TPM4 TUBA4A UCP2 VEGFB WBP2 WNT7B XIAP YWHAE ZCCHC10 ZFHX3 ZFP36L1 ZFP36L2 ZNF253 ZNF324B ZNF467 ZNF580 ZYX

Column: 41598_2019_38528_MOESM2_ESM.xlsx-Gene_List_forGO-P52V
Caption: Supplementary Dataset For Figure 2
Genes (112): ACTA2 ADM AMPD2 APOC1 ARHGAP44 ARL15 BATF BBOF1 BRINP3 C11orf71 C1orf56 CA2 CHST5 CITED2 COA7 COQ8A CRIP1 CSRNP2 DET1 DHODH DHRS11 DNAJB6 E2F5 EFNB2 ENO3 FAM110B FBXL2 FKTN FLT4 GBF1 GNL3 GRM6 H2AJ H2BC9 H3C3 HEATR1 HK2 HSD17B8 HSPA6 ID1 IFT88 IGFBP6 ISG20L2 KAT2B KIAA0513 KIF3A KLHL18 LMBR1L MAFB MEFV METTL8 MYC NAT10 NDUFAF4 NOC3L NOP16 NTAQ1 NUAK1 NXT1 OAZ3 PATJ PDCD11 PDGFA PFKFB3 PLCD1 PMP22 POLR1C POLR3B PPP1R10 PRR15L PSCA PSPC1 PTK6 PUM3 RAB29 RAP1GAP2 RASGRP1 RHBDD3 RHOB RNF220 RRP12 SATB2 SIK1 SLC2A10 SLC6A14 SPOUT1 SYT17 TBC1D30 TBX2 TCTA TDRD7 TEX10 TIPIN TMPRSS3 TOGARAM1 TRIM13 TSKU TSPAN5 UTP20 VAV3 WDR3 ZC3H12A ZFTA ZHX2 ZMYND8 ZNF20 ZNF239 ZNF26 ZNF467 ZNF587 ZNF654 ZNHIT6

Column: 41598_2019_38528_MOESM2_ESM.xlsx-Gene_List_forGO-P53V
Caption: Supplementary Dataset For Figure 2
Genes (111): AARSD1 ACTL6A ACVR1 ADPRM ANXA3 BCR CD151 CERT1 CHCHD3 CLPX COTL1 COX7C CYP2J2 CYP4A11 DCBLD2 DDX51 DYNLL1 EGR1 EIF3E EIF4E EIF5A ERBB3 ETV3 EYA3 FBXW7 FNBP1L FNDC3B GALNT2 GDAP1 GDF15 GLTP GNA13 H2AZ1 HECTD3 HK2 HSPA6 HYI ID2 IFIH1 IFT22 IL32 ITGA5 KATNBL1 KPNA2 LAMA3 LGALS13 LOXL1 LTN1 MAFB MAP9 MED25 MGAT4A MMADHC MPI MT1G NCSTN NECAP1 NOS2 NSMF ORC6 OXTR PLLP POLD2 PRSS3 RALY RAP1GAP RBM8A RCAN1 REST RFPL3 RNF121 RPL13 RPS21 RPS6KC1 RTN3 SCIN SCYL2 SH2B3 SKA1 SLC16A6 SLC27A6 SLC35E2B SLC35H1 SMPDL3B SNAPC1 SRP14 SRP54 STMN1 TBC1D17 TBC1D2B TERF1 TGFBR1 THRAP3 TMCO6 TRAIP TRAPPC2L TRMT2B TUBA4A UCKL1 UTP18 VASH2 VGF WWTR1 YRDC ZC3H11A ZFAND3 ZMAT3 ZNF143 ZNF253 ZNF518A ZNF696

Column: 41598_2019_38528_MOESM2_ESM.xlsx-Gene_List_forGO-P54V
Caption: Supplementary Dataset For Figure 2
Genes (110): ACTN4 ADAM21 ADAM9 ADAMTS13 ADH1A AKR1C2 AP4M1 APPL1 ATF3 ATP7B BCAS4 BCR BET1L BRINP3 C11orf71 CHPT1 CLDN1 CMTM6 COPS7B COQ2 COXFA4 CSNK1E DBF4 DERL2 DNA2 DNAAF2 DNM1 DPM2 EIF4E EPHA4 EXOSC10 FOXJ2 FUZ FXN GFRA1 GMIP GOLPH3 GPRASP1 GTF3C5 H1-3 H2BC9 HIRA IDH1 IFRD1 ITGA2 KCTD3 KHDC4 LYPLA2 LYRM9 LYZ MAD2L1 MAFB MIS18BP1 MOB3B MPHOSPH8 MRM1 MRPL44 MSX1 MYL12B NBEA NDUFB3 NEDD4 NFKBIA NIT1 NPAT P4HTM PAFAH1B2 PCBP2 PCDHB13 PCYOX1 PDE3B PITRM1 PPL PRB4 PRR15L PTK6 R3HDM2 RANBP6 RIT1 RNF141 RPRD1A RPS6KC1 RSRP1 S100P SAP30BP SCAF4 SCML2 SEC24D SERHL2 SKA1 SLC1A2 SLC6A14 SMUG1 SREBF1 STK39 SUMO4 TESC TFB2M THOP1 TIMM8A TMOD3 TMX2 TOB1 TPM4 TRAF2 TXN UBP1 ZFP36 ZNF654 ZNF816

Column: 41598_2019_38528_MOESM2_ESM.xlsx-Gene_List_forGO-P55V
Caption: Supplementary Dataset For Figure 2
Genes (115): ADORA2B AEN ARHGAP19 ARID5B ARMCX1 ARMCX5 ATF3 BANP BBS10 BEX4 CASD1 CDKL3 CHAC1 CRELD1 CREM CXADR DHRS2 DNAJB1 DNAJB9 DNAJC22 DUSP5 DUSP8 E2F8 EEIG1 ENC1 EPHA2 EPHA4 EPHX2 FANCF FASTKD2 FICD FLRT3 FOSL1 GATA6 GDF15 GLTP GMEB2 GPRASP3 H1-0 H1-3 H2AC11 H2AJ HECA HOXB7 HOXC6 HSPA1B HSPA6 HTRA1 ID1 INHBE JMJD6 KCNMB4 LMNB1 LPGAT1 LRIF1 LYPD3 MAFB MAFF MAFG MLLT11 NAP1L2 NDRG1 NECAB2 NUAK2 ODC1 OSER1 OSGIN1 OVOL2 PDZRN3 PEX11B PNRC1 POLR3B PPM1E PRDM10 PRR3 RANBP6 RASGRP1 RBBP6 RGS2 RIN2 RUBCN RWDD2A SGK1 SIDT1 SLC17A5 SLC2A1 SNUPN SOS1 SP140L STARD13 STRADA SYNM TENT5A TENT5C TMEM168 TNFAIP3 TNS3 TP53I3 TRIM5 TSC22D1 TULP3 TXNIP VAV3 XRCC3 ZBTB38 ZC3H12A ZFP36 ZHX2 ZNF143 ZNF165 ZNF22 ZNF302 ZNF473 ZNF518A ZNF544

Column: 41598_2019_38528_MOESM2_ESM.xlsx-Gene_List_forGO-P56V
Caption: Supplementary Dataset For Figure 2
Genes (118): ABCC1 ACSL3 ADAM10 ADAM9 ADGRG6 ALG6 APLP2 APP ASAH1 ATP13A1 ATP1A1 ATP1B1 ATP2A2 ATP2B1 ATP6AP2 ATP9A CANX CCDC47 CD46 CDC50A CDH1 CDH3 CELSR2 CERS6 CHRNA5 COL18A1 CPD CTSC DAG1 EFEMP1 EMC1 EMP2 EPHA4 EPHX1 ERMP1 ESYT1 EXT2 FAT1 FUCA1 FZD3 GALNT7 GANAB GLG1 GNPTAB GNS GOLM1 GPR37 HACD2 HEXB HS2ST1 HSD17B12 HSP90B1 HSPA13 IFNGR1 IGF2R IGSF3 ITFG1 ITGA2 ITGA6 ITGAV KIDINS220 LAMC1 LAMP2 LBR LGR4 LMBRD1 LTBP1 MAN2A1 MT1F MUC1 NFE2L1 NOTCH2 NPC1 NRP1 PCYOX1 PCYOX1L PDIA3 PLOD2 PLXNB2 PODXL POMT1 PRCP PRKCSH PSAP PTPRF PTPRG PTPRK PXDN ROBO1 SCARB1 SERINC1 SERPINA3 SLC12A2 SLC16A1 SLC16A6 SLC16A7 SLC27A2 SLC39A6 SLC9A6 SORL1 STT3A TFRC TGOLN2 TM9SF2 TM9SF3 TMED10 TMEM123 TMEM131 TMEM131L TMEM168 TMEM33 TMX1 TPP1 TTC13 UGGT1 VANGL1 ZMPSTE24 ZNF165

Column: 41598_2019_38528_MOESM2_ESM.xlsx-Gene_List_forGO-P57V
Caption: Supplementary Dataset For Figure 2
Genes (114): ABCG1 AKR1B1 AKR1C2 ALDH1A3 AMDHD2 ANKEF1 ASPSCR1 ATF3 C1orf115 C8orf33 CCT8L2 CGA CLDN9 CRYBB2 CSRP1 CSRP2 CYP1A1 DHRS2 DNAJB9 DOC2A DRICH1 DTX4 EGR1 EGR3 EGR4 EMP3 ENTREP1 ERCC2 EXTL2 FBXL2 FICD FNTB FOS FRMD8 GCAT GEM GLTP H2AC8 H2BC12 H2BC9 H4C8 HMOX1 HOXC6 HSPA1L HSPA6 IFT46 IRX4 ITPKC KIF18A KLHL27 KRT17 LCP1 LGALS9 LPAR2 LRIG2 MAB21L4 MAP3K2 MCL1 MSX1 MT1F MT1G MT1X MT2A MT4 MXI1 MYLIP NPL NR1D2 NR4A1 NR4A2 NR4A3 NUAK2 OASL OLFML3 OSBPL1A OSGIN1 PCDHB13 POLR3G PRB3 PRKAR2B PRR36 PRSS22 PSCA RAB40B RAPGEFL1 RCAN1 RGS16 RIMS3 RIT1 S100P SATB2 SECTM1 SH2B3 SLC6A14 SLCO3A1 SLCO4A1 SOCS2 SOX12 SPAG1 SSBP2 SSBP3 SUMO4 SUPT5H TAF9B TBC1D17 TBC1D8 TDRD1 TIPARP TMEM50B TRIM48 ZHX2 ZNF518A ZNF629 ZNF79

Column: 41598_2019_38528_MOESM2_ESM.xlsx-Gene_List_forGO-P58V
Caption: Supplementary Dataset For Figure 2
Genes (114): ABCG1 ABHD14A AKAP13 AKAP8L AP1S1 AP2B1 APH1A APP AQP3 ARHGAP44 BAX BBC3 BMP8B BRCC3 BSG CCDC47 CCNT1 CERT1 CLDN3 CORO1A CSTF2T CWF19L1 DAZAP1 DCAF16 DDX6 DNAJC7 DUSP4 EEF1D EML2 EMSY ENTPD4 EPB41L2 EPB41L5 ERCC2 ERF F11R FAAP100 FBXW11 FOSL1 GALK1 GATAD2A GTF2A1 H1-0 H1-3 H3C4 HEXA HIRA HMOX1 HNRNPA0 HNRNPUL2 IGF1R IL32 JUN KIF1C KIFC1 L2HGDH LMNB1 LRP5 LSM14B LTBP3 MAFF MAGOH MEX3D MSL2 NPM3 OAZ2 ORC2 PCTP PDIA3 PDLIM2 PDP1 PFDN6 PIP5K1A PISD PLCG1 POLH POLR1E PPP1R10 PPP3R1 PPP4R2 PRKAB2 PRR7 PTPN4 RAC3 RAD23B RNF121 RNH1 RPRM SLC16A6 SLC35E2B SLC39A1 SLC39A7 SLC6A14 SLC9A2 SMG7 SPOUT1 STK16 SUPT4H1 SYNE2 SYTL2 TAF15 TAF5L TEAD1 TGIF2 THOP1 THRAP3 TNKS2 TOB2 TRMT2B VPS53 WDR76 XPNPEP3 ZIC1 ZNF124

Column: 41598_2019_38528_MOESM2_ESM.xlsx-Gene_List_forGO-P59V
Caption: Supplementary Dataset For Figure 2
Genes (111): ACTN4 AGBL5 AKR1B1 AKR1C4 ARHGEF1 ASIC3 ASPSCR1 ATP1A3 AVP B4GALNT1 BAG4 BAX BTRC C21orf91 CACNA1B CACNB4 CASP3 CCDC170 CD177 CD27 CEACAM5 CHRNB2 CLCN2 CPED1 CRABP1 CSF2 CSH2 CXADR DIRAS3 DKKL1 DNAJC17 DOCK5 DPF1 DUSP9 EDC3 EGR1 EMILIN1 ERCC4 EVX1 FAM174C FHIT FSD1 GADD45G GAMT GNG5 GRB7 GTF3C5 HDAC4 HERC6 HIKESHI HOXA1 HOXD10 IFIT1 IL1RAP IL32 INS IRX4 ITGB1 KBTBD11 KCNE2 KCNN4 KIF21B KRT17 LGALS2 LSAMP LY86 MAFB MAPK12 MAPK8IP1 MEP1A MLLT1 MLLT3 MZB1 NEIL1 NEUROG1 NME5 NRBF2 NTM OGFRL1 OVOL1 P2RY11 PIAS4 PIGL PITPNM3 PLA2G4C PLEKHB1 PLPPR3 PODXL2 POU3F3 PRAMEF11 PSG4 PYY RAB3D RNF31 S100A8 SIPA1 SLC13A2 SLC17A4 SLC34A1 SLITRK2 STARD3 TUT1 TXNIP USP27X VASH1 WNT6 ZFR2 ZNF154 ZNF253 ZNF324 ZNF696

Column: 41598_2019_38528_MOESM2_ESM.xlsx-Gene_List_forGO-P60V
Caption: Supplementary Dataset For Figure 2
Genes (112): AKR1C3 AMD1 API5 APOD AQP7 ATF3 ATP9A BANF1 BBS10 BCAR3 BCOR BLVRA BOLA1 BTG1 C17orf75 CCT8L2 CENPT CIT CITED2 CLK1 CLN6 CLPX DDX50 DRICH1 DTWD1 ECH1 EGR3 EHHADH EOGT EP300 ERF FAHD2A FICD FMO4 FRG1 FRMD8 GALNT7 GPRC5C H1-10 H2BC9 HDAC4 HDHD3 HIKESHI HSPA6 ID1 INHBB KRIT1 LGALS3BP LLGL2 LRP5 LY6G5C MAP3K2 MAP3K4 MAPK6 MFAP2 MOGS MORN1 MPC2 NALF2 NBAS NCOA4 NFE2L3 NME1 NMU NSL1 NT5C PCBP1 PJA1 PLA2G10 PSME3IP1 RBBP8 RECQL REM1 SHROOM2 SHTN1 SLC22A14 SLC25A36 SMARCC2 SOS1 SPAG1 SPHK1 STIL STX8 SUPT16H TAF1A TBC1D2B TBL1XR1 TDRD1 TGFB2 THAP4 THEM6 TMEM126B TMEM185B TMEM204 TMEM9B TMF1 TNFRSF1A TNNT3 TUFT1 TUT1 TYW1 UPF3B VAMP4 WASF3 WDR43 YIPF4 ZFP36L2 ZNF107 ZNF273 ZNF768 ZNF816 ZSCAN5A

Column: 41598_2019_38528_MOESM2_ESM.xlsx-Gene_List_forGO-P61V
Caption: Supplementary Dataset For Figure 2
Genes (108): ACTN4 ALAS1 ALOX15 API5 ARL6IP4 ASB9 ASPSCR1 ATP1B2 ATP6V1F C9orf78 CCDC181 CCL14 CCL27 CDT1 CEACAM5 CELA3B CEP170B CHCHD2 CLCF1 CLEC7A CRABP1 CREB3L2 CRYBG3 CTDNEP1 CTNNBL1 CTR9 CYP11B2 DCAF17 DDT DDX54 DKK4 DOHH DTX4 E2F3 FAM174C FOCAD GAB1 GCFC2 GDF15 GNG7 H2AJ HDAC1 HNRNPCL1 HNRNPH3 HSPA6 IFI30 IFIT1 INF2 IRF9 KIF13B LHPP MAGEH1 MAT2A MCUB METRN MOSPD3 MRPL28 MTERF3 MVD MYOG NBEA NONO NPM3 NR1D2 NUAK2 PCNX4 PDCD5 PFKFB3 PGGT1B POLR2J PPFIA2 PPP1R3C PRKAA1 PRRC2A PYCR1 RAD54L2 RBM42 REST RFX2 RIPPLY3 RLN2 RPLP2 RPS20 RPS6KC1 RUNDC3A SCML2 SECISBP2 SLC35D1 SLC6A11 SLC6A14 SLCO4C1 SND1 SPOUT1 STAG3 STRN4 TAF15 TDRD1 THYN1 TIMM13 TMEM209 TPM4 TRPM8 TUBA3C UBE2W WNT8B ZNF331 ZNF629 ZSCAN16

Column: 41598_2019_38528_MOESM2_ESM.xlsx-Gene_List_forGO-P62V
Caption: Supplementary Dataset For Figure 2
Genes (113): ADAMTS12 ADPRM AMPD1 APBA1 AQP7 ATG14 B4GALNT1 BAG4 BCL11B BCL2L2 BFSP1 BST2 CCL5 CXCL10 CYP26A1 DDIT3 DDX60 DNAJB9 EIF2AK2 ETV3 FBXO17 FMNL1 FOSL1 FUT1 GABPA GAGE1 GBP2 GNE GREB1L GRINA H3C4 H4C8 HAUS6 HERC5 HERC6 HLA-B HLA-F HS1BP3 IFI27 IFI35 IFI6 IFIH1 IFIT1 IFIT2 IFIT3 IFIT5 IFITM1 INS IRF7 IRF9 ISG15 ISG20 KRT15 L2HGDH LAIR2 LAMP3 LAP3 LGALS3BP LGALS9 LHX1 LILRB1 LMCD1 MALL MID1IP1 MORN1 MX1 MX2 MYD88 NEDD4 NMI NMUR1 OAS1 OAS2 OAS3 OASL PAFAH1B2 PARP12 PDLIM2 PHF11 PLSCR1 PODNL1 PRR36 RIGI RLIG1 RNASEL RNF31 SEMA7A SH2B2 SHFL SLC14A2 SLC35H1 SMG9 SP100 SP110 SREBF1 STAT1 SULT4A1 TAP1 TBL1XR1 TDRD7 THRAP3 TRIM14 TRIM21 TRIM25 TUBA3C TXNIP UBE2L6 WHR1 XAF1 YY2 ZC3HAV1 ZNF184 ZNF592

Column: 41598_2019_38528_MOESM2_ESM.xlsx-Gene_List_forGO-P63V
Caption: Supplementary Dataset For Figure 2
Genes (112): A2M A4GNT AMBN ANKRD10 ANP32A AP1S1 AR ATF3 ATP12A BAG4 C19orf73 C1orf216 C3 CATSPERG CBX4 CD34 CELA3B CRADD CTC1 DENND2B DLK2 DNAJB2 DUSP5 EGR1 EIF5A ELK1 EPB41L5 ETV2 FAAP24 FBXL2 FGL1 FRMD4A GAB1 GNL1 GPR52 GTF2A1 H2AC17 H2AJ HBG2 HGSNAT HSPA12A IFNA16 ITM2C KCNS1 KIR2DL3 KIR3DL1 KLF4 KLK7 KRT83 LAMB3 LCE2B LSM14B MAFB MAG MAPK8IP1 MFAP3 MNX1 MOB3B MOGAT2 MYLIP N4BP3 NFKBIE NOD1 NR5A1 NUPR1 OR1D2 OR2B6 PCDHB13 PDE9A PDHA2 PDIA3 PDK1 PFKFB1 PRB3 PSCA RASSF2 RNF31 RPL3L RPS6KC1 RSF1 S100A8 SCML2 SERPINA3 SIX2 SLC13A2 SLC20A2 SLC30A3 SMAD7 SPAG1 SSX1 STAC STAG3 STK16 STMN3 STX17 SYCP2 SYNJ2BP TBC1D2B TEK TENM4 THOC6 TOP3B TTC33 TTR TUT1 TXNIP USP36 ZMYM3 ZNF230 ZNF276 ZNF304 ZNF816

Column: 41598_2019_38528_MOESM2_ESM.xlsx-Gene_List_forGO-P64V
Caption: Supplementary Dataset For Figure 2
Genes (105): ABCD1 AKR1C1 ALDOC ANKRA2 ANKRD6 ARHGDIB ARRB1 BEND5 BST2 C1D CA6 CAPN5 CLIP4 CLK3 CNN3 CNR2 CSN3 CSNK1E CTRB2 DGLUCY DLL3 DNAJC12 DOK5 EGR1 ELOA2 ERCC2 EXO5 EYA3 FBXL7 FBXL8 FGB GDPD2 GPR19 GUCA1B H1-2 HERC6 HIRA HLA-DPB1 HSPA6 ID1 IL23A INHA IQSEC1 KRT75 LFNG LGI2 LHPP LRIG1 LYPD1 MAP1S MAP3K2 MARF1 MDK MFAP2 MOGS MST1 NCS1 NEO1 NR2C2 NRIP2 NUAK2 OGDHL PADI3 PIGR PIK3R5 PLA2G10 PNLIP PRMT7 PROX1 PRPF39 PRR15L PSCA RAG2 RGS3 RP2 RPS6KC1 S100A8 S100A9 SAYSD1 SDAD1 SGK2 SKA1 SLC17A5 SLC26A2 SLC27A6 SLC39A1 SOCS7 SPACA1 SPINK4 TAB1 TDRD1 TNNC1 TNNI2 TSPAN5 TUBA4A TWSG1 TXNRD2 ULBP2 USP6 VASH2 VNN2 ZBTB7B ZFC3H1 ZNF33B ZNF446

Column: 41598_2019_38528_MOESM2_ESM.xlsx-Gene_List_forGO-P65V
Caption: Supplementary Dataset For Figure 2
Genes (114): A4GALT ADM ALG12 AMOT AP1S2 APOBEC3B ASAP1 BAG4 C1D C21orf91 CABYR CACNG1 CCDC106 CCDC170 CCNP CD83 CD8A CHAC1 CST6 CYP2A7 CYP2C19 DCAF16 DEPTOR DIPK2B DRC8 ECH1 EGR3 EIF5A ELL2 EPS8L2 FSTL4 FUT1 GABPA GBX2 GCHFR GLDC GLTP GRM7 GSTA3 GSTP1 GSTT1 GZMH H2AC17 H2BC14 H2BC9 HLA-F HNRNPCL1 IL12A IL18R1 INHBE ITGA3 ITGB7 KIR2DL1 LGALS9 LRIF1 LTB LY86 MAP3K6 MDFI NAT2 NPAS1 NRBF2 NSD3 NUAK2 OBP2A OGDH PAFAH1B2 PBX2 PGF PGGT1B PHACTR4 PIGL PLAAT2 PLXNA2 PPFIA2 PRAMEF11 PRSS22 PRTN3 PSTPIP2 PTPRG RAB11FIP3 RAMP2 RIGI RPS6KC1 RSF1 S100A8 SCML2 SHANK1 SLC16A6 SLC35H1 SLC8B1 SMARCD3 SNAI2 SRPK3 STARD5 STMN3 TBR1 THBS4 THOP1 TLR2 TM6SF1 TMEM204 TNNT3 TPM4 TRIM36 TRMU TTC33 TUT1 USP6 VGF VTCN1 XAB2 ZNF253 ZSCAN26

Column: 41598_2019_38528_MOESM2_ESM.xlsx-Gene_List_forGO-P66V
Caption: Supplementary Dataset For Figure 2
Genes (110): A2M ABCD1 ACVR2B ADAM11 ADRB2 AGPAT3 ALDH1A3 AMOT AP1S1 APH1A APOL6 AQP7 AR ATM C8B CABYR CADPS CCL25 CD3E CD68 CHAC1 CHGA CHST11 CLDN9 CNTFR CYP11B2 CYP21A2 CYP4F11 DCP1A DEPTOR DLST DOCK5 DOP1B DUSP5 EGR3 ERCC4 FAM184A FBXL2 FKBP10 FOLR3 GAB1 GAB2 GABPA GPALPP1 GPR37 H1-3 H2AC11 H2AC17 H2AJ H3C4 HLA-DRB1 HOXA5 HSPA6 IFIT1 INCENP INPP5J ITGA2 ITGA5 KCNMB4 KRT13 KRT23 LGALS13 LMNB1 LPGAT1 LRRC40 MAFB MAPK8 MEX3D NFKBIE OR2C1 OSMR PDLIM2 PHACTR4 PHF7 PMFBP1 POU4F2 PPP1R37 PSG4 RAB17 RAD23B RHOF RIGI RPS6KB2 SCML2 SKA1 SLC29A3 SLC6A14 SLC9A2 SPINK4 SSR3 STK16 SUMO1 SUMO4 SUPT3H TAF15 TBL1XR1 TFF3 TGM1 TRMT2B TRPM4 USP5 VEGFB ZNF10 ZNF134 ZNF165 ZNF33B ZNF430 ZNF467 ZNF672 ZSCAN9

Column: 41598_2019_38528_MOESM2_ESM.xlsx-Gene_List_forGO-P67V
Caption: Supplementary Dataset For Figure 2
Genes (113): ADAMTS6 ADRA2C AKAP10 ALS2CL AP1S1 ARRB1 ASPHD1 BIK BMP5 C17orf75 CACNA1H CASQ1 CCDC121 CCR8 CD79A CD8A CDA CEP112 CHAC1 CSNK1E CYP2A13 DCUN1D2 DNASE1 DNASE1L3 ETV3 ETV5 FAM8A1 FBXO2 FDXR FKBP5 FRMD8 GADD45B GADD45G GPRC5A H2BC13 H3C2 HDAC3 HGSNAT HHLA1 HIKESHI HIVEP1 HOXB6 HSD17B14 HSD17B3 HSPA6 HTR1E ISG20 KCNH4 KDM4C KLK6 LIMS1 MAFF MDFIC MEX3D NPTX2 OR1F1 OXTR P2RX6 PAPPA2 PARD6B PDE8B PGGT1B PLEKHB1 PLEKHO1 PPA1 PPP1R3C PRRX2 RASAL2 RDH14 RGS2 RNPEPL1 SAMD9 SDAD1 SERPINA10 SERPINI1 SETD6 SGCG SHC2 SIDT1 SLC12A9 SLC1A6 SLC25A40 SLC9A8 SMAD4 SMARCD3 SMR3A SNAI2 SPRY4 SPSB1 SPTBN2 SREBF1 SUV39H2 TBC1D2B TERT TESK2 THRAP3 TMEM39B TOR4A TPSAB1 TREML2 TSPAN15 TXNIP ULK4 WNT7B WRN ZC3H11A ZNF184 ZNF217 ZNF273 ZNF350 ZNF446 ZNF652 ZNF696

Column: 41598_2019_38528_MOESM2_ESM.xlsx-Gene_List_forGO-P68V
Caption: Supplementary Dataset For Figure 2
Genes (118): ABCG2 ADA ADGRG6 AKR1C2 AKR1C3 ALDH1A3 APOBEC3B APOLD1 AQP3 AQP7 ARHGAP29 ATP2B1 AVPI1 BAG1 BASP1 BCOR BDKRB2 BMERB1 BMP5 BRINP3 C2CD2 C3orf52 CA11 CADM1 CASP9 CCDC170 CCN2 CCN5 CD55 CDKN1B CEBPA CGA CLDN4 CLDN9 CREB3L2 CXCR4 DDIT4 DDR1 DEGS1 DEPTOR DNASE1L2 DUSP4 DUSP8 FDX1 FGFR2 FLVCR2 FOSL2 GADD45A GULP1 HMOX1 HSPA6 ID3 IER3 IGF1R IGFBP3 INHA INTS6 IRF7 IRS2 ISG20 ITGB5 KCNK15 KIZ LAMA3 LPGAT1 MAP3K14 MEX3D MPZL2 MYO1E NAV2 NOL6 NR3C1 NR4A2 PCP4 PDE8A PDGFRL PDZRN3 PISD PLA2G10 PODXL POMT1 PSCA PTGES PTK6 RAP1GAP RBM47 RDX RGS17 RHOBTB2 RHOF RIGI RNF170 RPH3AL S100P SEMA3B SERHL2 SGCG SGPP1 SH3BP5 SIK1 SLC26A2 SLC38A2 SMAD3 SNAI2 SOX9 STC1 SULT2B1 SYTL2 TAP1 TENT5A TFAP2A TNFRSF12A TNS3 TPM4 USP2 WFS1 ZFP36L2 ZNF253

Column: 41598_2019_38528_MOESM2_ESM.xlsx-Gene_List_forGO-P69V
Caption: Supplementary Dataset For Figure 2
Genes (109): ACYP1 AKR1C2 ANXA1 APOC1 ASPHD1 ATP13A1 C1D CDK9 CGA CHAC1 CHIC2 CISH CLCN5 CLDN4 CLDN9 COTL1 CRYZL1 CXADR CYP1A1 CYP1B1 CYP51A1 DCAKD DDX51 DET1 DNAJB14 DPP3 EEA1 EGR1 EIF5A ELF3 ELL2 EMCN EML4 ENPP1 ERCC2 ETV3 EYA1 FANCL FBN2 FBXO46 FER FGL1 FRMD1 GEM GPR32 GRM4 H3C8 H4C4 HACD1 HMGCS1 HMOX1 HOOK1 KATNBL1 KCNIP1 KLF2 LRRC1 LTBP2 MOCOS MPC1 MRPL13 MSMB MZT2A NOP2 OSMR PCDH11Y PFKFB4 PGD PGRMC2 PKN1 PLAC8 PLLP POLR1B PPP5C PRSS21 PSG4 RBBP9 RBM8A RFTN1 RGS2 RNF31 RPL3 RPS23 RPS6KC1 S100P SCLY SCNM1 SGPP1 SH3TC1 SLC19A2 SLC31A2 SSBP3 TAB1 TAF9B TEAD4 TMOD3 TMSB15A TRAPPC13 TRPM8 TUBB3 TXLNG TXNIP UBXN2B VPS39 WHR1 ZBTB1 ZBTB48 ZNF226 ZNF286A ZNF32

Column: 41598_2019_38528_MOESM2_ESM.xlsx-Gene_List_forGO-P70V
Caption: Supplementary Dataset For Figure 2
Genes (114): A4GALT ABCA12 ABCA4 ABTB2 ACTL8 AMOT ANXA1 AOX1 ARHGDIB ASPSCR1 B3GNT3 BTBD7 C1D C3orf52 CHAC1 CHST7 CKB CNTFR CPM CPT1A CSNK1E CSTA CYP2C19 CYP2J2 DDIT3 DDX31 DOHH DUSP8 ECHDC3 EGR1 EPB41L5 ERCC4 FAM193B FGF3 FICD FKBP10 FOSL1 FRMD8 GAREM1 GLDC GNL1 GPR143 GPR31 GPR32 HOXB9 IFIT1 IRF9 ITGAX KCTD17 KIT KLF3 LAMA3 LGALS9 LGI2 LILRA1 LYN MAPK10 METTL16 MOGS MS4A4A MSX1 MT1G MUC2 MYBPC3 NEB NES NKAPD1 NOS2 NUP214 PAQR6 PCDHB13 PDLIM2 PEX12 PIBF1 PIP5K1A PRDM11 PRDM8 PRODH PRRG1 REST RGS2 RPS6KC1 SATB2 SH3TC1 SIRT6 SLC25A20 SLC68A1 SLC6A14 SLCO3A1 SLITRK5 SLPI SMARCAL1 STAG3 SYNE1 SYT1 TASL TMC7 TPM3 TPM4 TPSAB1 TTC9 TUBA3C USB1 VPS39 XRCC2 ZNF155 ZNF184 ZNF248 ZNF264 ZNF273 ZNF276 ZNF324 ZNF430 ZNF646
